Paper: PMC3665613
Gene lists read by software from the paper's tables and supplementary files (Rummagene). Names were converted to human gene symbols, whatever the organism studied; row order is not kept.

Column: v1.xml-Table_2-Gene
Genes (19): PPP2CA PPP2CB PPP2R1A PPP2R1B PPP2R2A PPP2R2B PPP2R2C PPP2R2D PPP2R3A PPP2R3B PPP2R3C PPP2R5A PPP2R5B PPP2R5C PPP2R5D PPP2R5E PTPA STRN STRN3
